Paper: PMC6879672
Source: Rummagene, which extracts columns of genes from supplementary tables. Genes are given as human symbols even where the study used another organism, and not in the table's order.

Column: fonc-09-01230.nxml--YY1_interacting_partners
Caption: tumor promoter vs. tumor suppressor depend on the cancer type and its interacting partners (**Table 3**)  YY1 Protein-protein interactions and their role in cancer progression/suppressionRelAARP53, Mdm2P14ARFPARP-1E1Ac-MycE2F2/E2F3PLK1P27HDAC2SFMBT2HDAC4Activator protein 2 (AP-2)ARAP1-AS1XAF1CARM1RelBRetinoblastoma (Rb)SYK(L)P300 & AP-1
Genes (17): TFCP2, HDAC5, HDAC4, YY1AP1, SAP30, TP53, HDAC3, HDAC1, YAF2, MECP2, HDAC2, INO80, HOXA11, RYBP, SFMBT2, SP1, ATF6

Column: fonc-09-01230.nxml--Gene
Genes (13): HSF1, SLC22A15, TP53, BAX, CDKN3, KLF4, MMP10, ERBB2, XAF1, DNAJB4, IFI27, FEN1, SLC2A3
